Paper: PMC7596276
Source: Rummagene, which extracts columns of genes from supplementary tables. Genes are given as human symbols even where the study used another organism, and not in the table's order.

Column: fphar-11-568993.nxml--Channel_type
Caption: in PDAC progression and development via effects on proliferation, apoptosis, invasion and migration (see **Table 2**)  Profile expression of ion channels in pancreatic ductal adenocarcinoma (PDAC) cell lines and tissue and how they are involved in driving PDAC formation and how channel expression correlate with clinical factorsPotassiumKCa3.1KCa4.1KCa4.2Kv1.3Kv1.5Kv7.1minKKv10.1Kv11.1TREK-1TASK-1TASK-2TWIK-1TWIK-3Kir3.1Kir4.2Kir5.1SodiumVGSCSCN9ASCNA3ASIC1ASIC3CalciumORAI1STIM1TRPM2TRPM7TRPM8TRPC1TRPC4TRPC6TRPV1TRPV6IP3RCACNA1CACNA1GChlorideCLCA1CLCNKBCLCN1CLIC1CLIC2CLIC3CLIC4CLIC5TMEM16ATMEM16ETMEM16JCFTRAquaporinsAQP1AQP3AQP4AQP5AQP8Ionotropic receptorsP2X4P2X6P2X7NMDAR
Genes (18): CFTR CLCA4 TRPM8 KCNK5 KCNH5 TRPV6 ORAI3 AQP5 ORAI2 AQP1 STIM1 TRPC3 TRPM7 TRPC6 ORAI1 TRPC1 AQP8 AQP12A

Column: fphar-11-568993.nxml--Channel
Genes (40): ASIC1 STIM1 TRPV6 AQP4 TRPC4 TRPV1 KCNK5 CFTR ANO5 CACNA1G AQP1 TRPC1 CLIC4 P2RX4 AQP5 KCNN4 TRPC6 AQP3 CLIC3 CLCNKB TRPM2 CLIC5 P2RX7 AQP8 TRPM8 KCNK2 KCNK1 ANO1 CLCN1 CLIC2 KCNT2 CLCA1 ASIC3 ANO9 KCNK3 ORAI1 P2RX6 TRPM7 KCNT1 CLIC1
